Paper: PMC8890830
Source: Rummagene, which extracts columns of genes from supplementary tables. Genes are given as human symbols even where the study used another organism, and not in the table's order.

Column: CIN2022-2475460.nxml--Function
Caption: In this article, the partial value of P > 0.05 is expressed as N/A. **Table 5**  p value and Wilcoxon rankF1F2F3F4F5F6F7F8F9F10F11F12F13F14
Genes (10): F9, F7, F8, F10, F11, F5, F3, F12, F2, ATP5PF
